Paper: PMC3560992
Source: Rummagene, which extracts columns of genes from supplementary tables. Genes are given as human symbols even where the study used another organism, and not in the table's order.

Column: 2047-1440-1-14.nxml--Markers
Caption: Comparison between DC-**1**  Major characteristics of tolerogenic antigen-presenting cellsIL-10HLA-GILT4Soluble factorsHO-1IL-12Possibly via IL-12IDOPGE2
Genes (5): FCGR1A, CD163, NR3C2, CD68, CD14

Column: 2047-1440-1-14.nxml--Mode_of_action
Caption: Comparison between DC-**1**  Major characteristics of tolerogenic antigen-presenting cellsIL-10HLA-GILT4Soluble factorsHO-1IL-12Possibly via IL-12IDOPGE2
Genes (5): IL10, HMOX1, HLA-G, IDO1, LILRB2
